Paper: PMC12154315
Gene lists read by software from the paper's tables and supplementary files (Rummagene). Names were converted to human gene symbols, whatever the organism studied; row order is not kept.

Column: ijms-26-05204.nxml-Table_2-RTK
Genes (5): ALK, EGFR, FGFR4, IGF1R, MET
